Paper: PMC1569871
Gene lists read by software from the paper's tables and supplementary files (Rummagene). Names were converted to human gene symbols, whatever the organism studied; row order is not kept.

Column: 1471-2261-6-29.nxml--Gene_symbol
Caption: genes that were activated during rejection and returned to baseline levels after rejection (Table **2**)  Genes included in cluster 3. Genes are presented by their Affymetrix identification code (Affy ID), gene name, gene symbol and GO cellular component classification. The mean signals from the DNA microarray analysis from the three patients during the time-points in thehistopathological sequence (before, during and after rejection) are presented. Two probe sets detecting the STAT1 and HLA-C genes are included in the clusterSTAT1IGFBP4PSME2GBP1CXCL9RARRES3CXCL10HLA-FC4ANPPAHLA-C----HLA-JC3
Genes (12): C3, C4A, CXCL10, CXCL9, GBP1, HLA-C, HLA-F, IGFBP4, NPPA, PLAAT4, PSME2, STAT1
